Paper: PMC12192183
Gene lists read by software from the paper's tables and supplementary files (Rummagene). Names were converted to human gene symbols, whatever the organism studied; row order is not kept.

Column: pone.0317666.s004.pdf-1-ABBS_1BS2NR1H3RPRMHSPAA_2RHGEF1G_4BAT_OXOTU_4L_0ATA3AC27AB_1U
Genes (19): ID4, LIFR, WFDC10B, ZDHHC11, IL37, SLC46A2, IL34, HPX, BTC, CFH, WFDC3, BMP4, AXL, APOE, ANG, ANKFN1, PAK3, CLDN1, SPRY2

Column: pone.0317666.s004.pdf-2-C_XR_MA_D
Genes (12): BMP4, ANKFN1, BTC, CFH, PAK3, BRD2, APOE, SLC46A2, WFDC3, ANG, LIFR, AXL

Column: pone.0317666.s006.pdf-1-Unnamed_1
Genes (13): MYOC, ACTC1, RERGL, LMOD1, FGF13, CNN1, TPPP, MAP6, F2, ANG, DMTN, ACTA1, CAPZA3

Column: pone.0317666.s013.xls-GSE6710-GSE6710_DEG_WGCNA
Genes (1865): DNM2, LMNB2, KDM6B, PPP4R3A, UCHL5, SIDT2, PDK1, POPDC2, ZXDC, CYP27A1, NAPA, ITPRID2, DDX21, FAM117A, RRAGB, LMOD1, CHST11, RSRC1, ACOX3, AIFM1, PRRG3, CRBN, PTGES2, SFXN3, EIF5, SUCO, ARHGEF10, DNAJA2, C2orf68, EN2, PHLDA2, MC3R, KIF18A, SOCS3, ZMAT5, SDC4, FFAR2, MSRB1, TCEAL4, TULP2, YOD1, KRCC1, TRIM14, MOAP1, MAPK8, DUSP2, CADPS2, NANOG, RTN2, PLEKHO2, OARD1, SCAMP1, RIT1, ZNF654, SPIN1, BAK1, VDAC1, SERPINB3, IVL, EIF6, KBTBD4, KIFC1, RNGTT, PPP1R12B, AP3D1, ZFP2, PPP6R1, LARP4, JHY, CSNK1E, ARID5A, PSMC4, TSPYL5, CFP, KRT3, NPR2, FMO5, ERO1A, PLBD1, CYP4F12, MAPK6, OLFML2A, ST7L, CA6, TNS2, KLHL36, STAR, EIF4E, ULBP2, CENPE, CDHR1, SLC5A1, SIK1, CDS1, ATP6V1A, HIRIP3, MAPKAPK2, NCALD, DDX60, PLSCR2, USP18, SAMD14, CNNM4, JAG2, FABP5, DHFR, SPATA6L, P4HB, MATN4, ADH1C, DCLRE1C, BBS10, AHCY, PMAIP1, FOXO1, SMURF1, UBE2N, PSENEN, TMEM165, IFI44L, CSNK2A1, HOXB2, GABPA, UPP1, IRF9, R3HDM4, CCNB1, SELENOT, PDIA3, SERPINB13, WARS1, TAC1, GLTP, NPIPA1, LIN7C, KRT16, CCT8L2, NAP1L2, STIMATE, CYP39A1, CCL27, GSTM3, PPARG, MAP3K5, GPR15, RAB5A, BAHD1, ANKMY2, RPP40, PNP, POSTN, APOL1, ADAM15, EPHA4, IRS2, UCHL1, TSKU, YJU2, LIME1, GGNBP2, SQOR, FURIN, SMIM7, APOE, GDPD3, BRCA1, MATCAP2, CAMK2N1, MNAT1, ZNF324, CDCA8, EPHX2, TEAD4, SFXN1, PLLP, PCBD1, CASP5, PYCARD, ALAS2, THAP3, TRAPPC12, SCCPDH, TRIM16, NRBF2, VNN1, CSPG4, TXNRD1, ZNF419, NFKB2, MPIG6B, DDX28, NKG7, PEG10, MYO1F, TRAPPC10, LAPTM5, HMGCS2, FBXW11, TGFBI, GAS2, ATP13A3, GINS4, CEP43, AADAC, SOD1, RIPOR1, C1orf115, EZH2, ASPM, MXD1, ALOX12B, SAT1, ABHD6, HBD, IRF7, JMJD1C, CCNF, TM2D1, TMOD3, CDC5L, ADAMTSL3, DSG2, PPARGC1A, WFS1, SLC46A3, CDA, DENND4C, CXCL13, VRK2, PLK3, DIMT1, ATP6V1G1, ABCC4, RUVBL1, CST7, KANK1, VILL, AGO1, CDC50B, SORT1, PLD2, IGF2BP2, TAF7, KCND3, KYNU, GFOD2, HSD17B6, CCT2, BMAL2, C6orf62, SLC31A2, FLT3LG, CFAP45, SF3B2, ZNF415, EPHA1, CLCA2, SLC6A11, CRCT1, KRT18, KCNJ15, BDH1, SKIL, SSBP2, TOMM22, MAPK13, PKN1, FMO1, GALR2, SCAF11, CCL4, IL17A, MMACHC, EFHC1, FGF2, STAT1, SP110, CHD3, SERPINB1, ARHGEF5, LMAN2L, CUTA, ARIH2, DNAAF8, FAM13A, MLEC, ARB2A, KIF18B, PLK4, TMEM43, EN1, PIP5K1A, CFLAR, FAM149A, ISG15, GTF3C2, DNAJC8, NECTIN3, SERINC1, CH25H, BLNK, DICER1, KLK8, GAN, SLC26A4, SPRY2, MEOX2, COCH, PRKCB, CMAS, NCAPH, TRA2B, FBXO5, ABCC1, ZBED5, WASHC4, N4BP2L2, BHLHE40, CDK1, AQP5, RABGGTA, SCGB2A1, SYNCRIP, ENDOU, NLRX1, OLFM1, CXCL1, MTR, FUT2, GCHFR, GINS3, PSD4, MAPRE2, TGFBR3, NINJ2, GAS6, MEST, ID4, FRMD8, CAMP, SZRD1, HSPA5, JPT1, IL18, SYK, RHOC, TNNT2, PRDM1, NUPR1, BACE2, ENTPD7, UGCG, TCEA1, LYPD1, EHF, PYGB, RPRD1A, ATPAF2, IL19, BRD1, BPNT2, TMEM259, TMEM40, TGM1, COQ8A, HSPD1, PTPN2, FOXB1, SNRK, DAZAP1, BCLAF1, PTCH2, ASMTL, ANXA11, S100A7, FOXE1, GPX4, GART, RRM1, SLC47A1, TUBG1, TPPP, ERMAP, TTC22, IRAG2, AMD1, MT1X, GABARAP, MAP3K9, MINPP1, M6PR, RAB3D, PMM2, PTPN21, RNF126, ACRV1, MYBL2, TIAM1, SRGN, EPRS1, LYZL6, ST14, ATP1A2, NUDT2, DESI2, CYP27B1, SMOX, AHDC1, RUFY3, SPTAN1, RGS13, HERC6, OAS1, RHBDF2, MALT1, UBE2K, QTRT1, E2F8, TRHDE, RRM2, TPBG, GALE, MAP4K3, ACO1, DLGAP5, C14orf93, UCP3, HCRT, ASIC1, DUOX1, SP3, ASPSCR1, VASP, EHBP1L1, FCER1A, GAPDHS, LYN, NR3C2, WRAP53, FANCI, PLCXD1, LPAR3, LYL1, ID1, ADAM8, MRPL12, RNF128, MX2, FZR1, NBL1, TTC9, RAD51AP1, PARP12, RMND5A, BYSL, GPD1, POLR3G, P2RY6, ELK4, EXTL3, IL36G, HSP90B1, ANGPTL4, NDNF, IL6ST, BIRC5, IL32, HEBP1, NUP160, MGA, TPX2, REEP2, RWDD2A, JADE1, ITPKB, PPP2R5B, EDEM3, RRP1, SRSF10, CCDC186, MCL1, CHD1L, TNFRSF11A, GPATCH1, P2RY10, FAH, PYGL, CD24, ATAD2, GYS1, DNAJC3, DNASE1L3, ACTA2, PIP, FBXO9, RTP4, SDHA, GBP1, NBEA, MROH9, CHP2, KIR3DL3, TACC2, FOSL1, SYNE1, PRPF40A, CSNK1G2, NTAN1, CDC42EP1, KCNK5, SPARCL1, AMPD3, MYL7, EZH1, PPIG, IL11, ITGA4, SLC37A4, DSG3, GSTA3, TNFRSF9, IPPK, TMEM140, TNFAIP1, MAOA, CEMIP, PLEKHB1, PTAFR, RNF123, GOT1, TMEM123, TK1, TEF, PYY, SS18, PML, CPSF6, RNASEL, MCM10, TBC1D17, FYCO1, PARD3, ATP6V0A4, FAM222B, TOP1, SPATS2, PDZRN4, YAP1, PDGFRA, CAB39L, SLC25A10, PBK, ZDHHC13, NT5M, KRT24, POR, SNTB1, MYOT, CDH3, ELL3, ZBTB22, CD1A, SELE, TNIP3, HSD17B1, PGBD5, SETD5, ZNF217, ADAM19, SQLE, CHRNA9, CHPT1, PTN, CARD14, IRF1, ADRB2, KCNMA1, ZNF669, EXT1, GRB14, ENO1, ADGRG3, N4BP1, CEBPD, ACP5, ISYNA1, CDH19, PID1, KLRF1, CEBPG, CD207, FBXO38, HK2, KLK13, RRP9, CRB1, ACADL, TTK, APEH, S100A11, PLCD1, XPC, ECT2, PYGO1, INSIG2, LPCAT4, EPHB6, DSC2, U2AF2, RGS14, GYG2, MFNG, ALDOC, ACACB, DOCK9, EGR1, VPS51, CTSL, UBXN7, SPRR3, EIF4EBP1, SRPRA, GRM2, PHACTR2, AAMDC, PFDN5, TUBA4B, FCGBP, ARHGDIA, CYP7B1, MPPED2, IFI27, STIP1, HMGXB3, TLK1, UBE2S, DAAM2, DNMT1, SPC25, G3BP1, DGKB, ALDH1A3, TMX1, RANBP10, ZNF385D, SEL1L, HTR3A, KLK1, THYN1, MCF2L, FEN1, EPHB2, RPS6KA4, MAL, IL20RA, TNNC1, HMMR, SEC23IP, GPM6B, PRC1, STX8, HEATR3, PILRA, RPS27L, ADAP2, CWF19L1, MAP3K1, HDAC5, UBE2C, ARRB2, PARP11, CTPS1, HOOK1, TRPC1, AURKA, PTBP3, PINLYP, ZWINT, ITCH, FUT7, TNFSF10, MCM2, INPP5J, PLEKHA2, BIRC3, ACKR1, PIK3C2G, REX1BD, IL1B, PPARD, PSAT1, BBS1, IDH3G, ATP12A, ADPRH, ARHGEF40, MACROD1, EXO1, FERMT1, MEGF6, RND1, NISCH, TMEM185B, FRZB, ABCB4, C1QBP, CADM3, ZFAND5, HSPA4, IL1RN, PIGA, PPP1R3C, DHRS3, CCL20, PTPN11, IL13RA1, MTMR11, HSD17B8, PELI2, WNT2, SRM, CLDN8, APOBEC3B, WDR77, PITX1, TNFRSF12A, GLCE, RBPJ, UBE2L6, PRRC2B, FMO2, DMTN, SLC25A40, MANF, ING4, LTF, TYMP, PKP3, NOL6, NUP62, ADAMDEC1, MRPS12, SLC16A6, CDC25A, HYAL4, DNA2, CHAC1, RIGI, ARK2N, EPHA2, NR6A1, SERGEF, RNASEH1, ZBED2, CST6, MYH4, CRIP1, ATP6V0E2, PHF1, RB1, SCO2, LIPT1, CCNB1IP1, LAD1, MICU1, CASK, GAB2, BMPR1A, TRIM38, ARF6, TESK1, UBA6, CTNNBIP1, HOXC13, LYRM9, SERPINB8, TRAPPC11, GSPT2, CD55, TIMP4, STX17, RARG, SMPD3, TIGAR, TOLLIP, SLCO3A1, AFDN, C3orf18, NKX2-8, RNF170, SIRT6, COPE, SEC14L1, KPNA2, PEX10, CCDC85C, TACC3, CRYM, BRIP1, TYMS, SYNC, IL36A, VCP, TENT5A, DONSON, PSMA5, PDZD2, KIT, OCA2, SGCA, ILK, GGCT, EPN3, DDAH1, TPR, SLC7A8, ARPC5L, C1orf116, C1orf159, IL36RN, GLRB, MTCH2, KLK6, RGS20, HSD11B1, YKT6, ABHD8, LGALS3BP, KIF2C, MICALL1, CASP7, IFIT3, CCND2, ELL2, CRY2, PDZK1IP1, PLEKHF1, PTP4A1, ADGB, ANKH, ARG1, ZNF211, DNAJB2, BATF3, ACOT11, MPZL2, DIP2C, HSPBP1, CRABP1, BST1, ARHGEF17, CXCR2, GRK2, POM121C, CDC6, ASTN2, MDFI, SPDL1, SPRR1B, NOS2, PSME3, NR1H3, RAP2B, FGF18, CLPTM1, UCHL3, TDP1, SMC4, TOP2A, KIF15, MFN1, MPHOSPH6, NPTX2, HSPH1, CAPN15, MARK2, B3GAT3, LRRC17, NEDD4L, OASL, AKTIP, TDG, STX11, ANKRD28, TLE3, SOX13, TLE2, FUT6, IFRD2, MKI67, POLA2, GABARAPL1, NCAPG2, HTT, RGS2, PRRC1, CXCR4, TLR2, AQP3, UBE2G1, TMEM47, C2CD2, SAYSD1, CADPS, SLC7A11, INA, KIF20A, KMT5A, GATM, HCAR3, SNCG, ULBP1, OPA3, PON2, IFI44, SLC6A14, LSM12, GOLPH3L, BID, FAN1, RSAD2, CD59, PLSCR1, PALMD, CHKA, USP2, SULT2B1, SUB1, IRF6, RETREG1, APOBEC3C, SH3BGR, GTPBP2, MX1, PRR15L, OTUB2, GTPBP4, SLC38A1, RASGRP1, SAMD9, TOX3, GAREM1, BACH2, NMBR, ABCG1, BZW1, PLA2G2F, NETO2, MTARC1, MREG, ZBTB16, NDST1, GPM6A, ANG, SPDEF, KRT15, CBFB, WNT5B, PHACTR4, SLC22A13, CLPX, TAF1B, CPPED1, WASL, SLC25A28, GAMT, SHC1, SAR1B, KLF11, CRABP2, BCL2L1, PXDC1, EDN3, CCL2, CDK5, NDC1, TM2D3, BUB1B, ATF6, SH3YL1, CKB, PRELID3B, C3, KLHDC2, NFE2L1, JUNB, TP63, NDUFS4, ODF2, PMFBP1, CYP26B1, SLC18A2, SLC16A10, ABCG4, CXCL8, CKAP4, CEP55, AZGP1, RAB40B, MACO1, EXOC5, ZNF395, GDAP1L1, SLC14A1, STEAP4, CLDN17, RPL31, GPX5, TIMM13, GABRP, LRFN3, CALY, NOD2, MTSS2, TTC33, NAA15, MUC4, ARL4C, AHNAK2, DDX3X, GDAP1, EIF4G1, PPP5C, DCLRE1A, ASCC3, STAT3, PEBP1, MAP3K3, MMRN2, CXCL6, GPRC5A, HLF, FHOD3, TNNT1, APBA1, SMC3, IL2RA, GOT2, ECE2, INPP5A, NFIX, BMP2K, GK, SAMSN1, PCSK2, HS3ST3A1, KIF2A, PRSS2, COBL, RHCG, RELB, NAALAD2, GADD45G, SYNE2, KRT7, COTL1, PLAC8, SKP2, SAP18, SLA, ADRA2A, H4C11, RBBP6, GK3, FLOT2, EIF4G2, SLC6A15, LY6D, ARFGAP3, PHKA1, DPH2, FTO, MYCBP2, CDC25B, PCYT1A, TXNIP, GPR183, STUM, KLHL26, CDC37, ATG14, CALML5, AP1S1, DYNLRB1, CD83, ARPC4, KRI1, CCR7, RBBP9, CCNA2, TGFA, ACOT7, CFB, TFF3, GTF2I, CLDN3, INTS13, OAS2, CTSD, PODXL, DHRS9, CHL1, MCM4, TAF13, CCP110, DDX39A, HOXC4, FZD5, GNAT3, MOB1A, ETHE1, PPIF, MYO6, SV2B, H4C8, GINS2, HMOX1, AGPS, ZNF7, TP53, CCL8, GLUL, TRIM25, FUT3, NUP210, SLC25A23, TSLIG2, DTX3, KCNN2, CAMTA1, MAD2L1, PRMT3, STX6, KREMEN2, WNT7A, BCHE, PDAP1, SESN1, PRPF19, AP3M2, BHLHE41, LETMD1, MT1HL1, ALLC, RRAD, RAB25, AURKB, AREG, PHF21A, KLHL7, SSTR1, ANGPT4, GOLGA7, MFSD6, LMTK2, NPM3, CD6, ACTR2, SLC7A5, CSNK2A2, DHPS, CBX7, SCGB2A2, GLE1, HYAL3, BCAR3, TCN1, HRAS, ESPL1, KATNB1, HKDC1, SPRR1A, GPT, ADGRG1, SFI1, CSTPP1, P4HTM, MPDU1, AASS, CBS, HBEGF, EXOSC4, LILRA4, SNED1, AFF4, GSPT1, XYLT2, CACNA2D2, HJURP, BRSK2, ZNF222, INTS1, PRSS50, MAP3K2, GPLD1, PIEZO2, TFDP1, ECI2, EIF4A3, TSPYL2, MMP9, ATP10B, ALAS1, LCE2B, LAMP3, MCFD2, ANKEF1, ENPP4, MAP1B, ST6GALNAC2, PRRC2A, TRIM22, S100A12, PAN2, FOSL2, ZNF329, SLPI, FAM174B, C1orf21, GALNT6, GCH1, ZFP36, RHOH, NME1, MTF1, TRIM52, HSD17B11, RPAIN, CXCL14, GIPC2, HPSE, PLS1, GNA13, JAK1, AKR1B10, HIRA, RELN, ZNF576, NEK2, BAZ1A, CDKN3, EID1, XIAP, ITGA2, SLC27A6, NCAPG, ABCC2, TMEM80, ADAMTS6, AKIRIN1, LANCL1, ACAT1, CLCN6, SYBU, RTN1, SPTB, NPTX1, STYK1, RAC2, PRSS8, IFIT1, PGLYRP4, H2AJ, CHEK1, CDH1, ELAPOR1, TMOD1, STXBP6, ECSIT, MAOB, MAPKAP1, GDPD2, HDAC1, ERCC6L, NABP1, UBXN4, NAPG, CDKN1C, VAV3, MPZL1, NUSAP1, P2RY1, MXRA5, MGAT3, ABCA12, FGFBP1, MYOM1, SBNO2, LRIG1, TRIM62, FUT1, PLCB4, OR52A1, DOCK4, CX3CL1, ARSD, EPHX3, OR7A5, ASB1, ITM2C, MARCHF3, AGR2, NPL, SLC75A1, EVC, ZNF107, PGD, FKBPL, AP2S1, LAMB4, ZNF250, GOLT1B, SLC6A9, ADAM10, HOXA10, MYO1E, RAPGEFL1, SGK1, RAB27A, WDR1, FOXM1, KRT6A, CDCA3, AHNAK, NUDT15, SCYL2, RALA, ESRP1, NRN1, OTC, MYH3, CYTH3, SSPN, IPO4, IDH3A, PDSS1, TRIM9, SLC23A2, EZR, CXCL11, C1orf56, PDE4DIP, THBS4, KIF4A, ZNF274, RAI14, KIF1B, PPP1R3D, ZNF32, ACVRL1, PLK2, CAPN1, PKP1, CYCS, PCGF3, ACO2, PHIP, LDLR, NES, LRRC59, THOC2, RRP12, CABP5, PTPRC, EML1, DKK2, CASP8, TSC22D3, MLF1, IFNGR1, PRRG4, TBC1D16, TREML2, FCN1, OCLN, FANCF, NYNRIN, DUSP7, ZFP36L2, CTSV, SHB, RALBP1, PRR16, FPR3, MCM5, RAB33B, ZFTA, GZMA, TWF1, GSTZ1, CENPN, TNRC6B, WWTR1, TMPRSS4, PCYT1B, SLC5A5, MMP1, MARF1, MRPL40, LTB4R2, CYB5R4, TMEM255A, CORO2B, CYP2E1, PTPRM, YPEL5, GNE, ESM1, ATRAID, SLC6A6, VENTX, TSPAN4, ILRUN, BCL2A1, CD1D, CDYL, FSCN1, LCN2, CDC20, PLEK, MIA, NDUFAF3, FLNC, PSCA, DNM1L, ELK3, CD7, DPP3, MARCHF8, WIF1, EYA2, VGLL3, CDKN2B, POP1, BIK, F2R, ZBTB20, C5orf15, OVOL1, PLAG1, KCTD5, AQP9, SLC48A1, EPCAM, PSMB8, ARPC1B, TREM2, RNF38, TAS2R1, KLK12, PSMD3, MSMB, GPD2, TMPRSS11D, SYF2, BTC, CYP2J2, PLAT, ISG20, RSBN1, FBXO31, NTSR1, P3H4, PTTG1, NIP7, SLC39A6, IL4R, GPX3, LIPG, GGH, GUSB, PALS1, HIF1A, ADAM23, SH3GLB2, RAB35, SMAGP, PHYH, NR2C2, ABCA3, RBPJL, WNT5A, ABCA5, RCC1, CLDN15, SHCBP1, LAMC3, RAB31, CROCC, PARPBP, RNASE2, PDE5A, MON1B, GID8, EIF2D, S100PBP, ARL3, LMBRD1, CXCL2, SLC5A7, GM2A, NDN, EMC8, PARVA, HEY1, WDR47, BCR, PPP1CA, IFI6, KLK10, SLC16A1, LYRM2, HOXC10, ERBB2, HAL, R3HCC1L, CSF2RA, MMP14, ALDH3A2, KIF5B, HUS1, CXCL9, TENM4, CLCN3, PGRMC2, SETMAR, DBF4, FAM107A, NOLC1, FZD7, DDHD2, SCN3A, CARHSP1, FSD1, EIF5B, UNC119B, ABLIM3, LZTFL1, CTNNAL1, ENO2, LYPD3, HIPK3, SLC1A1, CCDC28A, CLDN10, KRT19, ZNF106, ATP6V1B1, METRN, PCYOX1, GID4, PDP1, LRP8, SCGB1D2, FBXW4, HOMER1, ZWILCH, EIF2AK1, SATB2, IFIH1, DPP6, IL37, SLC1A6, PRKCQ, MCUB, SLCO4A1, CHI3L2, ASAP2, PEX13, GPD1L, CD82, KCNK1, LIPC, SLC25A13, FASTKD1, PSMA3, ATP1B2, ATP2A3, OAS3, NAMPT, CAPN3, ADCY6, RAMP2, TCEA2, SLC2A3, SMYD3, FLVCR2, PKMYT1, TM9SF1, TDP2, KITLG, GINS1, GATA3, TUBA8, BAZ2B, RAB38, STS, NCLN, LMAN1, NRTN, MRPL19, S100B, ARSF, TPM4, S100A2, PLA2G3, DNMT3L, NMI, CHORDC1, DHX9, CREBL2, AOAH, PGLYRP1, CCDC93, ADGRL3, APEX2, MICAL3, LXN, VAT1, SERPINB4, GPR137, MMP7, DDB2, POFUT1, CNGA1, PPP4C, DNAL4, KIF23, UBFD1, EIF3H, RCAN2, GPC4, FNBP1L, MFHAS1, TLL2, HDAC9, EFNA3, HOMER3, BDH2, HMGCL, OGFR, TRAPPC6A, DHX35, SFT2D2, MAPK14, FBXL7, UBE2H, RPS6KB2, KIF11, SHROOM2, REN, CERS6, P2RY14, CDK5R1, F12, ATP1B1, SAV1, ACP3, ZNF358, RANGAP1, GDPD5, IFI16, ABR, CD47, CBLC, CIRBP, CRIP2, DDAH2, IL1R1, OPN1SW, EFNA1, HSPB3, GZMB, RND2, RGS1, PRSS3, IFT70A, SMARCA5, MYC, MICAL1, APOD, TUBB6, CCNE1, BRD4, CYP2C18, TUFT1, PI3, CCNE2, ARG2, MRPL42, UBE2M, NGRN, CPLANE1, PRSS53, HIPK2, CKS2, POLR1G, TRIM15, DNMBP, KIF14, PDLIM2, MALL, HOXC6, CWH43, C14orf132, HSPB7, GPX2, CFAP410, CBY1, PMEPA1, WDR4, SEMA3E, PI4K2A, SULT1C2, ABCE1, H3C8, PANX1, FXYD6, WASF2, ACSF2, IKZF4, GLMN, LTB4R, TAP1, CCK, XAF1, RGR, MSR1, SPINK1, SPTSSA, NDC80, AEN, S100P, NUAK1, CSNK1A1, ASPA, HNRNPUL2, FCN3, CXCR6, NVL, HMOX2, F3, CXCL10, TEX12, LYPLA1, MEF2C, SLC2A4RG, PACSIN2, ATP11A, NFE2, SPTLC2, ALCAM, BEX4, GNA15, SERPINA1, HAGH, CPLX3, ZNF557, DHX40, PLP1, SPRY1, PTPN12, IL1RAP, CYB5R2, CYP4B1, RIPK2, UGGT1, RTN3, TSR1, DYNC1LI1, TRAF5, CHCHD7, MMP12, RAB27B, ZSCAN18, NOP16, HIGD1A, WLS, FARSA, PHYHIP, PLAUR, CRYAB, MMP28, MT1H, CD81, SLC12A5, WWP1, MRPL35, CENPM, TRIB2, RFWD3, DNAJB6, TEDC2, EEF1A2, CLEC7A, CTSC, DDA1, MRPL13, DPM3, UFM1, CUTC, LILRB3, SLC17A7, SPAG16, CTSB, TGM3, ALDH4A1, KLK7, LILRA6, MELK, ITGA6, PRSS22, SLC27A3, NRIP1, PPP4R1, EREG, MYO1B, COL4A5, FGGY, SCEL, SP1, LSP1, CCNB2, VSNL1, MGAT1, TRABD, RCAN3, LRP4, NFE2L3, SERHL2, ZNF574, SERPINA3, ASF1B, BBOX1, ATG13, RMDN1, SLC22A17, HABP4, PAIP2B, TARS1, DIXDC1, NUP62CL, LAMA5, QDPR, TBC1D13, RDH16, RIMS1, MZF1, CNOT3, CHST1, PUM3, ALDH3B2, G6PD, PLAAT3, HSPA4L, CLDN5, OSMR, FBXO46, TRIP13, APOL6, LRP3, LAP3, COL21A1, R3HDM2, AVPR1B

Column: pone.0317666.s013.xls-GSE14905-GSE14905_DEG_WGCNA
Genes (436): HAL, NOD2, CHP2, MX2, APOL1, CHAC1, GK, CD274, KRT6A, BMAL2, GNA15, SPRR2B, SMPD3, IL4R, OIP5, MFHAS1, RNASE4, C14orf132, SELL, BCL2A1, WFDC12, DSC2, SERPINB4, PLA2G3, HMOX1, MXD1, HYAL4, TEX101, MAMDC2, HOXC6, IFIT1, DEPDC1B, CARD6, CXCL13, PCP4L1, PLLP, FLVCR2, IL36G, HAS3, KYNU, MMP9, OAS2, CLDN8, SAMD9, TPBG, PRSS27, CRYAB, ANKRD33B, GZMK, SPIN4, SERPINA3, KLK13, POLE2, CCR7, KIT, PLA2G4D, BLNK, PRSS3, TMPRSS4, SMOX, PRKCQ, HSD17B2, OLFML2A, CCL18, SELE, SPTLC2, NCF2, AMMECR1, PI3, C12orf56, IGFL2, PLA2G2F, IFI6, TK1, SOD2, ZDHHC11, PGM2, SRXN1, PSORS1C2, UBE2F, VNN1, AFAP1L2, S100A12, GJB2, NR3C2, CHRNA9, COL21A1, GALNT6, ZC3H12D, CCNA2, CERS3, CYBRD1, LCN2, PIK3C2G, GRHL3, NFE2L3, APOL6, SPRR3, PCDHGA4, PARP9, TGFBR3, IL36RN, XDH, SLITRK6, ID4, ATP12A, CD83, TCN1, KRT15, CXCL10, CCNB1, OAS1, CST7, SERPINB7, TTC9, PBK, DSG3, ARL5B, CRY2, WARS1, GM2A, AKR1B10, GZMB, PLBD1, WNT5A, IFI44L, ATP11B, FBXO45, HS3ST6, SLC7A5, CXCR4, NDC80, CXCL9, PRSS53, FGFBP2, UNC93A, SPRR1B, CDH3, APOE, PRDM1, STAT1, SOX7, TRIP13, GPT2, ZBTB16, RNASE7, SERPINB12, PCLAF, TNNI2, GCH1, COBL, TGM3, FOXC1, ST6GALNAC1, S100P, S100A9, UBE2L6, GPRASP1, LYPD5, RAI14, IL1B, CNNM4, SERPINB13, XKRX, LYZ, KRT16, FBXO6, PUDP, MMP1, AHNAK2, IL19, SGPP2, CLEC7A, RSAD2, ABHD17C, CCL22, IRF7, GBP1, CXCL1, LCE3D, PRSS2, ETHE1, DDX60, POSTN, TMPRSS11D, CCL20, EPHX3, EPSTI1, KLHDC7B, NAMPT, MELK, CD2, KLK10, IFI44, TMEM45B, SLC6A14, TMEM54, RGS1, VSIG10L, EIF4EBP1, LGALS2, TTK, GINS3, SERPINB1, EPOP, ANKRD22, HTR3A, GJB6, PDGFC, IGFL1, SRGAP2, IFI27, CD3G, CXCR2, PAIP2B, RTP4, PUSL1, HS3ST3A1, GZMA, IL7R, FHOD3, SYBU, FOSL1, FAM117A, PLAT, SDR9C7, SLC27A4, NETO2, LCK, LSP1, KRT73, FABP7, OASL, CNFN, LAMP3, IL37, ZBED2, PLCXD1, MICALL1, CCL27, BBS2, KLK8, ULBP2, YOD1, MMP12, MPZL2, ISG20, TIGAR, CDHR1, ADRB2, OTUB2, SPRR1A, ALDH1A3, ATP10B, ESYT3, RHCG, WFDC3, GAN, CRABP2, SLAMF7, PDZK1IP1, GK3, S100A7, EMX2, KRT78, CYP2J2, TUBB6, DZIP1L, CASP14, USP18, ITK, APOBEC3B, TGFA, EPN3, WIF1, SPC25, TGM1, ITM2A, FAM110C, GDA, CHI3L2, C5orf46, SACK1A, CRCT1, EFNB2, GBP6, S100A8, NT5C3A, S100A7A, IRF1, RRM2, TYMP, CYP7B1, IL2RG, FGFBP1, CMPK2, ACADL, COXFA4L3, SCO2, VMP1, HERC6, ZNF273, SACK1D, MREG, SERPINB3, ADAMDEC1, ANGPTL4, TXNIP, KRT6B, OAS3, XAF1, CD69, GPR15LG, FABP5, ZBTB20, PPIF, FCHSD1, ACP3, BCAR3, ABCG4, KRT31, CHAC2, ASPN, SERPINB9, NUAK1, ARSF, TMEM255A, STEAP4, TRIM22, KRT77, CNTNAP3, CYP4F22, MPHOSPH6, GDPD3, CDSN, ALOX12B, SLC26A9, EHF, LRP8, TNFRSF21, CIRBP, MSMB, CKS2, LYN, TMC5, LTF, BTC, NMI, GBP5, LRG1, PPIL1, GGH, SLC22A15, INA, NLRX1, TGFBI, PAMR1, HK2, ERO1A, SRGAP2C, CCND1, UHRF1, SLC16A6, CCL5, PNP, CH25H, RGS20, PGLYRP4, IVL, CYP2C18, DLGAP5, CD3D, SLC5A1, SMAGP, SLC7A11, IL36A, AGR3, SUSD4, HSD11B1, ARG2, STS, A2ML1, LRP4, ISG15, RAET1E, CD8A, CSF2RB, GLT1D1, F3, S100A2, CCNE2, IL32, KLK6, PIK3R1, CRIP1, DHRS9, KLRB1, PTTG1, KCNK6, AIM2, ADAP2, TNIP3, HPSE, VSNL1, CCDC146, JMY, IDO1, ANG, FXYD6, FAM43A, KIF2C, UPP1, EPHA2, ENTREP1, RAB38, FCGR3B, ACP5, ABCA12, P2RY2, RAC2, CYSRT1, TMEM86A, MX1, PGBD5, SAMSN1, GPR183, CD24, HIGD1A, ZNF559, CXCL8, RND1, SPRR2G, IRF8, IFIT3, EN1, LOC728392
